Paper: PMC10898187
Gene lists read by software from the paper's tables and supplementary files (Rummagene). Names were converted to human gene symbols, whatever the organism studied; row order is not kept.

Column: 13059_2024_3203_MOESM1_ESM.xlsx-Table_S5_D_statistics-Unnamed_2
Genes (5): BAG6, C6orf47, CLIC1, GPANK1, MSH5

Column: 13059_2024_3203_MOESM1_ESM.xlsx-Table_S5_D_statistics-Unnamed_3
Genes (5): BAG6, C6orf47, CLIC1, GPANK1, PRB3
